Paper: PMC8814405 (part 2 of 2)
Gene lists read by software from the paper's tables and supplementary files (Rummagene). Names were converted to human gene symbols, whatever the organism studied; row order is not kept.

Column: mmc8.xlsx-Un-SG-exclusive_pei_genes-symbol_x
Caption: Supplemental Table S8List of genes with Un-SG- or Di-SG-exclusive PEI regulation
Genes (2352): COPS7B, CCDC170, TMEM150C, EFHD2, PITPNA, SPON1, MAK, ABT1, DMWD, XRCC1, ZDHHC6, SLC35D3, CDK18, MBD3, TYW3, DDI1, AKAP10, CHPF, IRAK2, GRN, DENND2A, HSD17B6, RABGAP1L, NR6A1, ARHGEF2, H6PD, PYY, PHC3, PNMA8C, WSCD1, RASGRP1, UBAP1L, MED16, CYP26C1, METTL3, TAPBPL, ERP29, ZNF710, PLOD3, LRP4, BCL9, C1R, INPP5K, SELENOW, ATP5F1A, DNPEP, PAK1, KCNAB3, ADO, TBL2, ODAM, TMEM107, RANGRF, POLR2F, DSEL, PNPO, ADGRA3, TMEM205, BSPH1, ZNF618, DSTYK, TNRC18, KLHL29, VARS2, ADAMTS12, KANK2, ISOC1, MKX, TBCC, MYO5C, SCHIP1, RCBTB1, NELL1, EHD2, GLUD1, RANBP3L, SH3RF3, ZNF70, GPR25, GPR135, TXNIP, TSPAN1, RCE1, CSTPP1, TLE4, DENND5B, SPATS2L, DPP10, TRPV3, KRT72, SLC7A7, ADSL, INPP4B, EN1, LRRC43, HS1BP3, MYO10, ADGRF1, TRIM46, PLCL1, PYROXD1, B3GALNT1, LEPR, PHF19, KLHL1, VGLL3, CASP1, RSBN1, TBC1D10C, OTOS, TMEM270, COL16A1, IPO7, NTMT1, CNIH3, NAIF1, RPP30, PTPN11, CNTROB, CD82, NIPBL, PSMB4, ZBTB20, RHPN1, POMGNT1, KLHL42, ADAR, TESPA1, PISD, SLC25A44, PTPN23, CYP2S1, YJU2, PDCD6IP, ZC3H3, ADAM2, PRR16, KRT8, REL, HHAT, BCR, PRKG2, GLP2R, SNX24, CHST15, MYH9, RNF14, SELENOM, TLE5, EIF2S2, PDIA5, DYNC2LI1, STAT5B, INS, FAM216A, CIMIP4, DENND1C, PSMA6, GSR, SPMIP6, ITPKB, GNAI3, DPP4, FAM186B, ARPC5, VSTM2A, HECTD3, ATF3, EML6, TFR2, CRISP1, LKAAEAR1, USP15, ZFP14, NRTN, ABCC3, TMEM9, FUS, MYBBP1A, PRR3, PLA2R1, NHSL3, SERTM1, DENND6A, SOCS4, THAP6, FAM20C, ZHX2, NAGLU, HRH3, HIC1, PLPPR4, ACVR1B, GDNF, CFAP184, ARHGEF33, CLEC1A, DEPDC5, FBXW4, PDE6D, MLKL, COPZ2, COLGALT1, URGCP, MYRF, CIT, ANXA1, TRIL, NELFE, KYAT3, PVR, SLC1A2, SYNE4, FIG4, GSG1L, RHOV, GSG1, NLE1, ADAMTS15, EDARADD, ASPNAT, MAP1B, ECM1, TMEM222, KLF5, HM13, UBE2T, PADI2, IFT46, KL, ANKRD22, TRH, ZDHHC14, GZMK, PRM1, ADGRG7, MCM2, FBXO9, PATE2, ITGA5, MAP4K3, SH2B1, DDC, GCH1, POP5, PPM1D, AKT3, FZD8, COX6A1, MKLN1, PLPPR1, SERP2, SYCP1, NEDD4, OR1F1, FGD5, DENND2D, MX2, FOCAD, PPY, GCNT3, SLC7A11, MPZL1, PCDH1, CHRNB3, PHB2, RAPGEF2, STARD10, HSD11B1, ENGASE, PVRIG, FKBP14, AGAP3, NR4A3, ELN, TAS1R2, SRRM3, HGH1, DZIP1, ONECUT2, LMO4, EEF1AKMT1, CAMK2B, MGA, SPINK7, PFAS, BIN1, STIM1, CLSPN, ARRB2, SEMA4D, TMSB4X, CELF1, NRSN1, TEP1, PIGW, DIS3L2, LMTK3, TRAF7, C8orf74, CHRNA1, CSNK1G2, LUZP1, ABRACL, NRN1, RAB27A, ODF1, MMAB, KCNQ1, ST6GALNAC4, CASQ1, PROCA1, GUCY2D, SPPL2B, BBS7, PDZRN4, CCDC70, SETD4, TMEM144, ACSS3, CDR2, DCTN3, NFKBIA, BPI, RABGAP1, NCS1, NDRG1, CWH43, OTUD3, SH2D3C, POLA2, CAB39L, ATG16L1, CYP17A1, CLDN4, SMTNL2, PKP2, SCARB2, ACTC1, PTP4A3, MPG, ADGRG5, SLC6A9, SLC2A12, GLI2, HGF, CAPSL, ELK3, PTPDC1, BMP4, ZFHX2, RFC3, SUPT6H, PANX1, S100A2, GFM1, ACACA, PXDC1, TIMM22, CDK9, ANKH, GTF2E2, SMAP2, DGAT2, DACH1, PRELP, BRIP1, FOXP1, TAP1, ERI1, OXTR, KCTD21, GEMIN7, PDE10A, ALG8, IQCK, MMP15, NID2, KLRD1, RHOBTB2, ABCB9, MYPOP, SLC25A46, TBC1D22B, DPM3, IPO9, ASB17, MYO7B, CCND1, SVIP, VWA5A, ZNF793, SFXN2, C1orf198, ST3GAL5, AURKAIP1, TRANK1, ILK, NECAB2, RHBDF1, KEL, GLRX5, NOP58, OGFOD2, DHRS7, KIF5C, ZNF134, TPPP2, PITPNM2, TCIRG1, TMEM68, LRPAP1, SPMAP2, PTGER2, PSMB8, SYNGR1, TIMELESS, MIP, ACOX3, ACP4, GC, H3C6, STMN2, DNMBP, CCDC197, CFAP45, SPPL2C, SNCA, SPOPL, ZNF341, INHA, CHID1, LAT2, PLA2G2E, SOFU1, NIBAN2, RFX5, NPC2, RAB17, FBN3, CWC27, TPBGL, NIM1K, NSL1, USF2, NEFL, PFDN1, LHX2, TRPC3, ABR, BATF, TRIM24, ISCA2, NDUFC2, MYF5, RAB13, RMI2, TULP1, ARRDC2, OVOL1, ERICH6, HECTD4, SCRN1, FHIP2A, UBTF, CCAR2, FBXO38, GLI1, EHBP1L1, LSM12, ARL8A, AKR1B1, S100A10, ITGA3, CCDC54, FANCD2OS, FDFT1, RADIL, S1PR3, DHRS12, B4GALT6, NEU1, HSPB8, WWC1, SLC25A35, AKR1E2, FYB1, PSMB2, DSN1, SNX27, CNTN3, AGPAT4, TAF15, ANKFN1, LPL, WIPF1, USH1C, PLEKHM3, RBM15, ARFGAP2, SEMA6C, MRPL48, BPTF, CBLN2, SEMA4A, NCAN, CCDC136, SLC38A12, MRPL10, CDH7, R3HDM4, MYO1D, WHR1, ABHD16B, ZNHIT1, DDX39B, MOSMO, ERBIN, TBX19, TNKS2, SAPCD1, TCEA3, TMOD2, PPP1R12B, ARHGAP9, ZNF697, PAPLN, GATB, SCAF1, PEAR1, ZCCHC24, DDX31, TADA2A, GRM1, HIBCH, COL6A3, SGSM3, APLP1, LRRC8D, UQCC5, KRT25, DMRT1, CHD1L, ESM1, CNGB1, KRT14, PHF21A, NAALADL2, ABCF2, RIPOR1, TADA2B, MAMDC2, POLR1H, ELOB, NETO2, RRM2, SLC25A16, ARMC9, KCNQ4, TBCE, RAB35, NRDC, ZNF345, ACTL6A, SLC25A39, BCAS1, IL12RB2, CPE, AP1S1, ETV1, CYP1B1, NBN, PRRG2, SLC38A8, PACC1, MTERF1, GPX3, CENPS, NDEL1, ARAP1, SHE, LAMC1, PRIM1, ALDH9A1, CD109, WWP2, UTP18, SLC4A3, B3GAT2, ZAR1L, EVA1B, GNG8, IFT88, ZNF518B, PSORS1C2, PCGF3, CYRIA, MCCC2, HHEX, TMEM25, CD79A, LEP, PCSK6, PFDN6, CSK, GNB2, FXN, SEZ6, FAM187B, ACTR10, SLC27A3, OPRL1, ICAM1, NOSTRIN, POU2F1, ELOVL7, DPM2, UBE2D1, DDAH2, MLEC, ATG16L2, ACSS2, CADM4, NXPH3, BICDL1, RMI1, ABAT, CDC6, CENPM, LMX1B, PTRH2, CRYBA2, STAC2, EPHA2, PLVAP, LOXL2, NFKBID, TMEM198, NCBP3, PRSS37, WHAMM, CCDC89, PLAUR, NEK6, CACNG7, INTS8, PDE1C, PRDM16, TCF19, FAS, CPT1C, BMP2, DGKG, LAP3, SPATA3, TMEM132C, LMX1A, COA3, DOCK8, PPP1R14A, TGS1, KIAA2012, TMEM186, RIPK4, ZBTB26, TEX35, ASPSCR1, ATXN7L1, DRC11, LMAN2, PHETA2, SCT, FAM184B, TM7SF3, SYBU, NTNG2, RERG, ZNF414, TMEM52B, CAMSAP2, EPHX3, GPSM2, FANCA, EVC2, GADD45A, RNF39, IL7, TRAPPC5, CNTN4, SMARCD1, SIX4, TSFM, ERCC6, ACADVL, CACNB2, WDR59, DLGAP2, CUEDC1, IQGAP3, AP1G2, SLC14A2, NUDT7, CLIP1, PLA2G6, GATAD1, OLFML2B, CFI, H1-8, CLEC12B, BLNK, PLXDC1, IRF1, CD1D, SELENBP1, ZBTB38, ARRDC3, HIVEP2, DTX1, GIMD1, NEGR1, TBX21, PRKCI, FOXO6, RCSD1, PGAP1, SERPING1, CCL2, FURIN, USP8, KLHL35, ITPRIPL2, TSPAN17, ECT2L, GFRAL, COX6A2, CMTM3, NHLH1, TIAM2, GUSB, UNC5D, CTIF, CCDC86, TMCO4, OTUD1, WNT3A, ARHGAP44, GPR63, GPHB5, AP1M1, FBXL12, TMEM160, MCRS1, LMO2, KLHDC8A, CKS1B, MTHFD2L, BAIAP2L2, SLC38A10, LYPD4, B3GALT4, FLVCR2, REPS1, IL31, CABS1, RNF44, CCDC9, TRAF3IP3, DVL1, FERD3L, ARHGEF40, KLHDC4, PTH, API5, SHISA2, MSI1, TMEM116, KREMEN1, ANKRD11, CTDSPL, GTPBP4, MRPL20, TRAPPC1, SIGMAR1, KHNYN, FBXL2, ADAMTS5, METTL14, CCER1, STUM, E2F8, PDGFRB, RXRG, GNG14, SKAP1, TNFRSF13C, LHX8, ANG, HNRNPR, CRTAC1, CHAT, DNA2, RNF141, FBXO32, IL16, SELL, NT5C2, MAP3K9, INPP1, MAP3K12, SF1, SUMO1, KISS1R, HNF4G, NOL6, DENND4A, RPL19, TRIM26, TMUB1, TLE6, RPUSD2, NMD3, FAM220A, IARS2, CERS4, TENT5A, RNF150, PCMTD2, SPATA18, GABARAPL1, ID2, BFSP1, EMC10, SVIL, MRPL52, FMO2, CREB3L1, FSD1, DMXL2, CRYGD, LMNA, HLA-DOB, HOXC10, FNDC11, ZDHHC2, TMSB10, PPP1CC, YPEL3, BEAN1, PLPPR5, CD38, LRP6, RASGRP2, NAXE, BTG2, CAPN8, ATP6V0D1, IKBKB, ORAI2, RPL11, TMEM243, ATP6V1B2, ABTB2, GNL1, FHAD1, CHRNA3, CRYZ, MGAM2, IFT27, NKIRAS2, ENHO, LRP1, SLC6A17, GALP, AXIN2, NTRK3, GCN1, ARL3, TK2, IL6, ABHD3, C3, PTOV1, ADAMTS16, PLBD2, CDH10, COL12A1, REM2, PLA2G1B, MEN1, SKI, NOTO, TEFM, CTCFL, HLA-DRA, PRR14L, ZDHHC13, HERC1, FKBP5, SRSF10, CD70, GDF2, FAT4, ADCY6, PRSS58, GRIN3A, TMTC4, RNF217, AGA, C1orf56, DDX49, FGB, OSTC, TMEM101, CACNA1G, TRIP10, AKAP8L, DPY19L2, SNAP91, SLC45A4, SELP, NUP214, SCARB1, BOK, KDM2B, SH3GL2, P4HA1, TSSK2, GYS2, FOXK1, JOSD2, TFRC, PRCC, TNPO2, ADISSP, APBA2, CLUL1, CDH5, C5AR1, CLHC1, VLDLR, HIF3A, MBIP, LURAP1, PDE6B, CCDC190, ZNF227, TSPAN18, ANXA6, MUC6, VASP, EIF4E2, RAD21, BCL6, RFTN1, HS3ST2, WDR62, S100A11, STXBP2, KDM2A, MXI1, FAM89A, RSPH14, FUBP3, PGBDF, POU2AF3, MTUS2, TRUB1, VXN, PMP22, TEKT3, PITPNC1, AGTPBP1, PCNX2, AJUBA, SPECC1, FRMD4B, UCP3, ADAM15, CAVIN2, APOF, SYTL3, ARHGAP12, NXN, PHACTR3, CCK, TC2N, RTL6, STN1, PLEKHA1, LAMC2, HCN3, FAM81A, MRPS23, DDX47, COPS6, GDF10, DIP2C, DIO2, MUC20, PLXNA4, GDAP1, SNRPA1, EIF4H, EEIG1, AGXT2, EIF2D, DHODH, ARRDC4, ST18, ST3GAL4, FADS2, HEATR5A, ZNF407, DCST1, CNTD1, PRSS54, REEP6, DBNL, MACIR, SAG, PRRG4, MFGE8, TMEM177, DNAJC17, CTDSP2, PPP1R17, MMP14, EPSTI1, ZFP69B, SHC2, STXBP1, SDC2, GPRC5B, MOB1A, TNIP1, MDH2, MOGAT1, CALR, CXCL8, SLC17A9, PIP5KL1, OGDHL, POLQ, PDGFB, STAC3, SCAI, EPHB2, KCNC1, OCIAD2, NGEF, LTO1, C22orf31, FAM163B, LHX4, ADAMTS1, SLC47A1, NFKBIL1, SLC45A1, SP140, PENK, SESN2, STAT6, PDE2A, GPR61, FAM219A, RPL17-C18orf32, SLC35F3, TRIP6, NRBF2, KMT2A, PSMB9, ZNF3, PHF24, SLC28A2, FAM171B, SNCG, DDX59, PDE6H, COG3, SCLY, SPTB, SDR39U1, SPINDOC, NYNRIN, SPINT1, DCK, BICRA, MOB3B, SNRNP25, MATCAP1, MTCL2, PKD2, GNB5, PRKAB1, SGMS2, DIPK1A, CLVS1, GARIN2, SULT2B1, VPS52, NDUFB2, CLXN, SYNPO, FAM162B, SHISAL2B, EPOP, CHRNA7, PGGHG, CFAP77, MYO1B, LRRC58, FOXE1, METTL25B, STK32A, ABHD16A, EMC6, ANKRD33, CFAP144, PBX1, MRPL2, MLPH, ZNF292, TMEM51, NKX3-1, IL15, TOE1, TYRO3, NACC1, DUSP28, B3GLCT, METTL1, GMPPA, FMO4, KDR, PCED1A, IQCF1, LY6G6C, VPS16, MC4R, CRK, NIPSNAP3B, SHMT2, UNC5A, METTL22, SPMIP5, DMRTA1, STEAP1, PHLPP1, ACTRT2, PDE4D, PRSS27, IFI44, FAM171A1, ITGA9, TUBB, ALKBH8, NEK5, ENPP2, GRPEL1, EML1, KCNS3, KANK1, BIN3, RNASEH2A, PARP9, SLC38A6, SCUBE1, TARBP2, VAT1L, TMEM170B, PYGM, FRRS1L, SGCG, ATP1A1, CCDC63, FMO1, LRIG2, SPRYD4, TBX5, AAR2, CPLANE2, CALM3, ZNF713, RUSC1, MAPK7, GLS2, DAZAP1, ABCD4, CSRP3, CYTH4, CCDC73, FAM3D, TH, LYPLA2, VPS18, PIK3R1, ERAP2, SYT4, ZNF175, PRR29, GLB1L2, UBB, CUX1, TLE2, CTH, JAZF1, NMT2, TMEM95, HACL2, GAS2L3, GOT1L1, SLC25A23, TMEM108, MKRN2, MTRFR, ZNF662, TRMT9B, RASSF6, ZBED5, TRAF1, AVEN, BAG1, METTL23, NEDD4L, WDR45B, FER1L6, TIGAR, ZNF32, TRIM33, ADGRL3, NRCAM, CAPN5, CHMP7, COXFA4L2, DIDO1, RPL26, OBSL1, SLC26A2, PAPSS2, SPMIP11, TRIM39, FOXC1, OSGIN1, ZBTB7B, CDC50A, EIF3L, LSM7, PRSS55, PPP1R1B, TM4SF1, FTO, GTF2B, CDHR2, SLC27A2, TMEM259, TAS1R3, CFAP65, FOXN3, EFNA1, ZCWPW1, LAMTOR4, SCAMP3, TMEM254, PEX39, DPYS, NAA20, PEX6, ATP2A1, PIGZ, ZNF112, GTF3C5, RBM28, IL11RA, RASGEF1A, H1-3, APPBP2, TIPE2, LAMC3, CCDC122, SPG11, FUZ, SIX5, MAP3K5, ATP10A, FBXO47, HILPDA, ACER2, TMEM154, YWHAH, GPC1, COL22A1, PHGDH, ARHGEF17, CCDC175, PIK3R6, NF1, ZNF382, MPHOSPH9, PXT1, COL28A1, GPR108, CRYBB1, COMMD3, HSPH1, HTRA3, KDM7A, PPP1R3B, DTX3L, ITM2C, ISG20L2, CHST13, PDZD2, SLAMF9, CARS2, TPH2, MRPS26, PAX3, ZMYND11, CTSO, BTBD2, LYSET, MAST4, UBE4B, UCK1, MANEA, ARF6, MEGF6, CLNS1A, CCDC71L, B4GALT1, LSM14B, CASTOR1, MFSD11, ST8SIA2, GRIN2C, BCKDK, PLEK, F13A1, NOD1, RPP25L, EVC, SRXN1, KICS2, FAM78B, TSGA13, TRIM62, BATF3, PRM2, TYROBP, ANKRD13A, FAM194C, SNX16, FLRT2, FYTTD1, CBLC, NSMCE1, PMVK, EIF3E, PADI3, PEX7, MIEN1, CCDC42, B4GALT3, MKRN2OS, ST6GALNAC6, C2orf72, RPGRIP1L, MGLL, EPHA1, TRAM1L1, MESP1, ERMAP, SPX, ADIRF, CSN2, FAM81B, PARS2, NOB1, CSRNP3, SCG3, DLC1, P3H1, ENG, SACS, DPH1, KLC3, ADAM11, RAP2B, QRFPR, DAB1, RGS9BP, PFDN4, TRIM10, KIF17, DNAJA2, KIRREL2, PRCP, TIFA, DLGAP3, YKT6, E2F7, BPIFB1, DOCK5, IRGC, CCSER2, NOL9, KLC4, CNTFR, PRXL2A, PIGB, ZNF567, COL26A1, HTR1D, DLG5, FAM117B, UBAP1, MAFA, IGFN1, GDPD5, SULT1A3, NOSIP, SIRT6, SLC18A1, MKI67, COASY, NECTIN2, ENPP1, PEX5, ARL6IP5, PDLIM5, MGRN1, PSMD7, CCDC62, PDK2, RRAS, DIRAS3, RAMP2, ODF4, ATXN1, PTN, INSYN1, PRKAG2, PRMT5, LRP10, MICALL2, PGAM5, AARD, DLGAP5, TSPAN16, GABBR1, SMU1, GRIN2A, ILDR1, APBB2, CIMIP1, GPX6, SLC39A13, UGCG, MEGF11, RHOH, JUP, FOXO3, MAPKAPK5, GADD45G, USP35, IL17RD, ZNF281, MTMR9, NDFIP1, ZBTB39, OS9, FBXO2, ARHGEF1, SP110, FAIM, ALDH5A1, RTN4RL1, ZYX, PIK3IP1, LAMTOR2, NTSR1, RPL6, GFI1B, MLF1, ZNHIT3, TNFRSF21, CANT1, BTBD16, AVIL, DTNBP1, PADI1, AFF1, CCND2, RAB32, PLEKHG5, DBI, PMF1, TMEM201, DACT3, RIMKLA, EMG1, FCRL6, WDR83, ITGBL1, SFMBT2, B3GALNT2, RGS16, MSI2, CRB1, AP1S3, RELT, MLLT6, DGUOK, MICAL2, RC3H2, CBLN1, DAGLA, ARRB1, CD34, CNTLN, FARP1, ADCY3, KRT27, MED12L, FPGS, FOXL1, CYGB, KIF2B, GRM4, RGS17, CACTIN, GPRIN1, MANSC1, SASH1, GINS3, TPRA1, SERPINA5, LRRC51, ZNF598, NUDT13, ATF6, MEX3A, CFAP161, ZNF235, SLC30A4, HBEGF, RAI14, SLC35F2, CHCT1, VWA3B, PROSER2, IL2RB, DCAKD, CNGA1, CSTF2T, RARRES1, PRPSAP1, RPS6KL1, DMRTB1, PCDHB2, NCAPD2, AGK, ERCC2, ZNF428, ST8SIA4, ELAPOR2, APC, STK38L, FAM50B, GM2A, B3GNT7, GUCY1A2, ARHGEF19, MFHAS1, FN1, SORCS2, CBX7, NPRL3, PIGY, TNFAIP3, GPN3, SPMIP3, ERG, INPPL1, ZNF696, STAT3, ACADL, CTNS, TMCO5A, ARHGAP5, OSGEP, TCAIM, OTUD7A, NFATC2IP, VPS72, SOWAHA, MYO1E, GALR3, SLC38A3, F3, GATM, NDRG4, KRT85, LEMD1, TFEB, BAHCC1, ATRNL1, NFKB2, CHGA, NOTCH2, IL1A, ZNF207, CEBPA, SPTSSB, MAPK4, MAPRE3, DMKN, DOK6, AKAP6, TMEM123, GSTA4, FKBP10, MVK, FAM124A, NECTIN1, CDK3, MFAP5, ADCY8, PPP1R13L, CPNE4, SPATA2L, PCSK4, SERPINA12, AFAP1, RCBTB2, ITGB4, RNASEH2B, IGSF9, RAB23, SH3BP2, SCARA3, SKIC2, SLC12A8, S100A6, MEPCE, PRKCD, HABP4, SORBS2, LOXL4, SLC41A3, MORC2, ZBTB17, GPR12, SH2B2, KCTD2, RBM15B, GGACT, CELF5, MEX3D, PDZRN3, PRR22, MAMSTR, IL12A, ZFP57, BAALC, DSC3, SPARC, TNFSF12, LGI4, RBMS2, FKBP8, FAM221A, CNMD, AHSP, GPRC5A, PYGO1, CORO1A, MMP25, ALKBH4, CPLANE1, NCLN, PLA2G10, PFKP, WEE2, PARP12, ACTN4, RIT1, TRPV5, TRMT5, PDC, VPS37B, C5AR2, TMOD1, ATL2, PCDH9, NAPEPLD, NCF4, NPAS1, HOMER2, GRM8, NUMA1, PARP14, ZNF524, PTGFR, DHPS, EEF1AKMT3, RTRAF, SPRY4, NEUROD2, AMPD1, MCF2L2, C2orf76, WDHD1, CRABP2, ESD, BET1, ARHGAP11A, SERHL2, APOBEC4, ZNF585A, DIRAS2, FGF14, BRINP2, LNX1, HTR1A, POGK, TCFL5, ATP6V1E2, LAMA4, NPL, ADCYAP1R1, THOC3, NPTXR, RIPPLY2, DBP, PDIK1L, MYO19, PSMC3, TNFSF9, ATP13A1, PPBP, LAMTOR1, RNASEL, IMPDH1, MED21, USP50, LUM, LRRC32, ST3GAL1, PECR, TLR3, SH3RF1, RPA2, STK3, SYDE1, TTC33, NOL11, TSLIG3A, EDEM3, UTP23, RNF38, ZNF148, C1QTNF6, PDE4C, RHBG, NAV1, SRRM5, NME1, EPHB6, ARHGEF26, CORO1B, ZBTB46, RASSF3, DLG4, HECA, KIF26B, NMI, PLEKHG6, TRIM37, PPP1R18, STAT5A, TMC7, RIN3, BTBD18, FXYD1, AMPH, KEAP1, HEXIM2, ALPL, ZAR1, ATXN7L2, AARSD1, DPYSL3, SLC25A25, DAPK2, DCAF12, MYO1F, FLI1, UROD, PPP5C, SUPT4H1, NPR3, SOAT1, ARFIP2, ZSWIM5, CTSL, GLIPR1, INTS10, CYFIP2, ASTN1, SREK1, ARHGEF15, TEX44, RAD18, MARK4, PLEKHG3, GEMIN6, FAM3B, MYL5, FOSB, CD27, PSD3, LGALS3, RAB27B, MRTFB, CACNB3, WNT9A, IFI30, OPCML, HASPIN, ZFYVE19, OPTC, C1QTNF1, TLR2, TAB2, SMIM8, PKDCC, UBE2L6, HP1BP3, GTF2IRD1, SLC36A3, LZTS2, RELB, SUSD1, CDC42EP2, NAB2, MBTD1, SMAD3, MTMR11, CCDC85A, KLC2, CCNE2, BCL3, FAM110A, FAM131C, CCDC60, CP, FAM13C, NTS, ITPRID2, PRMT2IP, SBDS, EGR3, POSTN, TRPC7, GPR153, OGFR, TNNI2, STYXL1, GGT7, GALK1, SLIT2, CD80, H2AJ, SDF2, ACAA2, GALT, CYB561D1, BRCA2, LRPPRC, FAM111B, SUN2, GCLC, HIP1R, ACTL6B, ERRFI1, DHX38, GASK1B, FBXO31, ARID3C, SNN, ALPK2, ATP13A5, PRMT3, WFS1, FGG, DNER, GABRR2, FSCN1, GARIN3, OVCA2, HSF4, TATDN1, CRPPA, RIPPLY3, UVSSA, SPATA20, TIMM13, MET, SLC50A1, TTC39B, FAM184A, DHX34, EPS8L2, RPLP2, SLCO2B1, SLC45A2, MMP16, CASP3, EMID1, MPIG6B, ERBB3, APIP, GMEB2, MRAP2, RPS18, NAMPT, TAX1BP3, FASTK, C22orf23, WNT5A, DOK7, ANAPC16, RNF152, JMJD6, KCNIP2, PHYH, ZZEF1, TAGAP, TMEM232, SRMS, CNOT7, NPPC, GUCA1A, NAT9, TNFRSF19, MYO1C, PRCD, DES, CYB5D2, NSUN4, ZFP28, NDRG2, MKRN1, CYRIB, MAPK3, MICU3, TCF7L1, PCSK2, ASGR2, ARMC5, SLC13A4, TBC1D7, ADCY9, CLK2, POLE, ELP6, DNTT, ZNF205, GPT2, MGAT4A, C6orf163, LPAR2, ABCG8, IWS1, BPIFA3, FXYD5, CIMAP1D, DHX8, RAB12, ACSL5, KCNJ15, EBF2, CASP7, ETV6, EML2, BORA, PSMD12, FIRRM, DLST, TOM1L1, ALDH4A1, SPINT2, KPTN, NAA38, KCNH4, DKK1, CACNA1E, RBM47, ATG101, GPNMB, THTPA, SHLD2, ECE1, RELL1, PRR14, KIFC3, FGF19, SOX13, COL4A4, TOR2A, ACO1, CTBS, TST, STOM, MRPS31, NADK2, HMGCL, ULK4, DDX10, DBX2, LYSMD2, IRAG2, SIPA1, SH2D2A, NFKB1, KPNA3, RALGAPA1, ARG1, PIP5K1A, TDRD10, NECAB1, PPRC1, CTNND1, LITAF, CHST2, CFLAR, KCNAB2, HS6ST1, SLC5A4, SLC10A4, FIBCD1, PAIP1, PLIN2, LGALS3BP, TCIM, EBPL, KIF13B, EPHB4, TRIM11, RFC2, SLC7A5, OLFM2, CRYL1, GK2, TMEM94, CHMP5, IFNGR2, NOC2L, LGALS4, RACGAP1, MORC1, PLA1A, CLIP3, SMCP, ZBTB6, SLC1A3, MRPL24, PEX2, MED7, TRAM2, CEACAM16, SPRY1, IZUMO3, XYLB, SLC8A2, BPIFA2, HPS1, SEC22B, CHRNA9, APOD, SULT2A1, ANO6, EXOC3L1, E2F4, PTPRN, TMEM98, BEST1, FMNL1, ACAN, DCLK3, ANAPC15, LRRC17, ALG11, GALE, PTPN5, PPM1H, TNFRSF1A, SSR2, AP5B1, SLC22A15, INAVA, UPB1, METTL18, BICRAL, FNBP1L, SLC2A4RG, SIRT7, LRIT2, RTN2, ELSPBP1, SCRN2, ARNT, UBQLN4, TRMO, RMND5B, TMEM88, DAB2IP, SNX31, CAMKK1, CDC14A, VWA5B1, TMEFF2, PAFAH2, VTI1A, AMACR, B4GALT2, CCDC24, BMPR2, AIF1L, MRI1, ADAMTSL3, AFP, PRIMPOL, CNTN2, TAB1, LYZL4, GIP, GPATCH1, RBM19, ZNF169, PHLDB3, JADE1, E2F3, PI4KB, ATP5ME, BCAM, ZNF667, LAMP3, ADA, ANKMY1, XIRP2, MDGA1, BPIFB2, SMARCB1, ABCA1, TLL1, MX1, PDE8A, CASQ2, RBBP5, MYO7A, SERPINE1, SPMIP10, WIPI2, LHX5, TMEM64, SH2D5, ANAPC1, GAPDHS, EGLN3, EMP1, HDGF, CDK5RAP3, DAPL1, HOXC9, GCNT4, NUP160, SLC35E4, EMILIN3, ATP8B3, G6PC3, SGMS1, KAT5, GCG, ARHGEF10L, YIF1A, FLACC1, DENND1A, CAB39, PRDM15, PPP1CA, CCIN, PIPOX, PER1, ZBTB8A, PPP1R3C, KIRREL1, PDSS2, ITGA8, NEDD9, AP2B1, TGFB1, SOBP, CYP2U1, UBP1, CCDC32, GRK5, STAT2, BCAS3, PLEKHA8, POLD1, PNMA8A, SYCN, LARP4B, ASB2, PRRC2B, RUSF1, ACTA2, PDILT, CYB5R3, TNFAIP6, RSPO2, NAAA, GNE, GPD1L, CLDN8, HPCAL4, TPD52, NCBP2AS2, NMT1, MRPL58, CC2D2A, PLPP7, UBE2I, SH3GLB2, ATP2B4, MLANA, KCNJ14, ESYT1, SCG2, FAM222A, AMER2, FBXO16, LAX1, IBSP, PPM1J, TRMT6, TIMD4, KLHL10, PMEPA1, GLIS1, SPSB1, NRAP, TEKT1, STIL, A1BG, MREG, TUFT1, SLC18A2, RIOX2, ZSWIM4, EEF2K, VWA3A, UBE4A, CKLF, NEURL1, RPLP0, ADCY2, ARHGAP22, NDUFB9, TYMS, TENM2, HOOK2, ZBTB32, CACNB1, SPC24, UBE2NL, KIF1B, THRB, ZBBX, ABLIM2, HDHD2, HADH, PPP1R14C, TIMMDC1, DNPH1, HYAL3, AK1, TARS2, C9orf50, CD163, SLC16A1, RHOBTB3, TRPM4, MUTYH, P3H4, BNC2, GALNT15, GRK2, GPR15, DEPDC1B, FZD1, SENP8, NUBP2, NES, MFN2, LNPEP, ZBTB43, UBXN10, PHLDB2, PRLR, ZBTB48, ZFPM1, ABHD17A, FBL, ARL4C, ZNF496, FADS6, GRP, UQCRC2, PHF12, CR2, TOX2, PRR5L, LEO1, LAT, DOP1B, RPS3, FOLR1, RNPS1, RTN4RL2, DHX58, MMD, NDUFA10, ZSCAN23, RBSN, ALOX15B, GNA11, APLF, MDN1, RAD23A, TMEM242, ANKRD27, ITGAE, RHCG, ZNF549, CCHCR1, TRPC1, GCDH, EDN3, POMT1

Column: mmc8.xlsx-Di-SG-exclusive_pei_genes-symbol_x
Caption: Supplemental Table S8List of genes with Un-SG- or Di-SG-exclusive PEI regulation
Genes (1388): PPP2R3C, TBKBP1, ZNF613, SLC25A22, ADAD2, CREB3L4, TTI1, ARHGEF37, LUC7L, ZNF432, ZNF687, FAM229B, RASGEF1B, IL27RA, BMP7, CPS1, SAP130, TAF11, INTS12, SLX4, SGO2, RANBP6, ZNF461, RASL12, TADA3, DCHS1, SAC3D1, SEMA3D, MAPRE2, RNF10, DBR1, GSTZ1, STK32C, LARS2, SYF2, ANKRD55, TET2, CFAP95, ZNF507, AGRN, CREBZF, MORN2, PDGFA, ANKFY1, GAPT, FNDC3B, SSC5D, ATG7, SPMIP4, TMEM216, ACTR3B, FRRS1, UPK1B, TPM3, NPNT, RNF115, PWWP2B, SLC44A4, THEMIS, CCNDBP1, MRPL13, TMEM9B, DDX60, CLDN18, MTUS1, CRACR2B, ST6GALNAC2, USP20, SPO11, TTLL1, TGFBRAP1, NCAPG2, PGAP6, EFEMP2, INTS11, MRPL1, GPR137B, SPATA19, SKAP2, CBLL1, RCAN3, RASD1, SPATA16, DACT1, RASL11B, PLEKHO1, POR, PLA2G4A, MYDGF, CNNM1, TNNI3, KDM3B, TFG, CACNA1H, FLYWCH2, TM7SF2, CACNG4, MYOCD, ERCC8, TRAPPC6A, DHX57, BCKDHB, COG6, BCO1, RAX2, SF3B5, BRAP, MUC13, USP10, DNM1L, ACAP1, ZC3H4, MTOR, MTHFSD, EPHA5, INTS13, MUC1, LARS1, SRSF7, GOSR1, TRAP1, SMYD2, SLC1A6, BRSK1, XPO7, RAD51AP1, SLC3A2, EFS, GBE1, FOXJ2, SNX7, CLPTM1, GLT8D1, RETREG1, C4orf46, ENTREP2, TRPC4, GRID1, GRPEL2, S100PBP, CLU, CIAO3, MIGA1, HDAC3, PP2D1, CHMP4A, TNIK, HEPACAM2, LRRIQ3, DTX4, MTMR4, GSDMA, LDB2, VCAM1, TRIB3, ALKBH3, CDKL2, MAN2A1, RNF169, DRC10, LPXN, C3orf22, KLF9, IVNS1ABP, COQ8B, CD68, SH3BP5L, TMEM106B, GSTO1, NPHS2, C10orf90, WSCD2, FUCA2, ZNF404, PIGK, MAJIN, ECT2, CDR2L, OASL, MYNN, KCNH5, STARD4, ARPC1A, HDAC5, ASZ1, LRP5, HSH2D, WLS, PLEKHF2, MIOS, ATP2C2, SHCBP1, SPTBN2, VPS50, ITPRIPL1, CHAF1B, MPHOSPH10, IPO8, NOL4L, SPATA46, SPEM2, BSPRY, CMIP, TMEM192, AGO3, WDR86, PCGF6, SCN8A, ZNF821, HCN2, MARVELD1, CRYM, DHRS3, ACAP3, GOLPH3L, DISP3, LGALS8, ZNF316, BABAM1, SLC6A20, NR3C1, FOXG1, ENTPD5, HDAC9, HSPG2, CHRNE, ABTB3, TM2D3, ZSCAN25, SALL1, TM9SF4, CNTN1, RNASEH2C, TMEM65, ATP6V1C2, KITLG, PLXNB1, KMT2E, WDR11, C19orf67, UBE2J1, PSTPIP1, SIRAL2, DST, KCTD12, NSF, RHOG, HMGCS1, IL4I1, NME4, PTHLH, CCNB1IP1, UBXN4, ASF1B, PLEKHD1, ANGEL2, PIGL, CDH15, ZNF23, MAST3, MTO1, ARHGEF11, SYCE1, MME, DUSP6, HRH2, SCN11A, TPRG1L, POLR3C, SRPRB, ZSCAN2, DSCAM, CPSF2, PABPN1L, PLEK2, TBC1D24, GPR85, RPH3AL, FOXF1, WASHC5, SV2A, MUC5B, MPHOSPH6, UFSP2, ESRRA, GNGT1, MAFF, SIX1, KLF12, RBM12B, UQCRQ, EPN3, HMG20B, CDCA7, KDM4B, ERP44, PPFIBP1, MRPS5, SERPINH1, ADAT3, TMEM163, CFAP58, EXOC4, ARRDC5, UCP2, FYB2, TRRAP, NFIL3, UACA, PITPNM3, IL17RE, LGI2, SUZ12, MROH2B, PDE3A, LRFN5, KLHDC9, ZNF831, IGSF5, SNRK, CMTM2, COL17A1, CIB3, KATNIP, BNIP3, FBXO4, SLC35D2, FBLN1, TMC4, FAM237A, VWF, ZBTB12, TSPAN11, TSEN2, FBXW9, ZNF580, ARL9, ZNF263, TERF1, TKTL2, TNIP3, APBA1, CRCP, ARHGAP31, KCNN1, TMEM52, ETFBKMT, PFKFB3, MAP10, SLAIN1, CCDC57, PRKAR1B, GRIN2B, SCAMP4, ETFDH, ZNF362, HTT, NPY, WASF2, SH3BGR, ARID3B, TARS3, RPL22, MSANTD1, SLC19A3, GCM2, MMP13, ATP1B2, HENMT1, PIK3C2A, ZRANB3, MGST1, TRIR, CHRNB1, LIN7C, MPPED1, SELENOH, MB21D2, CEPT1, CCL5, CCDC77, SYNGR3, TBX3, CLEC3B, C2CD3, RFTN2, MS4A8, C22orf39, GRIK1, RPS14, MPDZ, SCTR, FGFR1OP2, CFAP91, OGFOD3, TAF7, ICA1, UNG, ZMYND12, SHANK2, FGFRL1, FZD6, RAB1B, RNF182, FNBP1, METTL15, MMP23B, SNRNP200, ETNK2, IFIT2, PPM1E, TP73, SIAH1, RORC, LMO3, CRYBG3, NPTX2, PROKR1, LIN54, TCF25, LZTR1, MAP3K10, GFUS, MRPL3, TRPT1, STAB1, TUSC3, CLSTN2, SSH3, WDR90, GPR146, SMIM7, LRRC59, CCNK, HUS1, WDR24, RING1, LYST, SPATA21, RUFY2, THUMPD3, ABLIM3, CLTA, DTNB, FOXF2, DLEC1, ELAVL1, LRRC57, LIN7A, TOR1AIP1, ATR, NR1H2, GPA33, SLC6A13, HTR4, NGLY1, TMEM184A, CST8, SLC9A9, FRS2, CIART, MAGI3, STK35, TASOR, PTPRO, NR1D1, CXCR4, TMEM63A, ZBTB7A, CPOX, GMPR, TRABD, TAF1C, LCMT2, NAPSA, CCDC102A, DGAT1, THOC5, ANKRD50, BNIP2, GAS2, CEP89, SWAP70, LHX1, STOX1, SPTLC1, ENO3, UBR1, NR2F6, DEDD, TGFBR1, CRYZL1, GULP1, AGPAT1, ZNF599, PAAF1, GATAD2B, CALR3, RGS4, ADGRL2, ZNF536, TOR1AIP2, TRPM8, LANCL1, CDH13, FEN1, GTF3C1, TOMM34, SORD, B3GALT6, RORB, CSNK1D, DCP1B, BLOC1S2, TSLIG2, CHML, PES1, RSPO3, GMPR2, CDV3, NOD2, PKMYT1, STK33, AQP1, BICD1, TMEM190, SKOR2, TRIM68, ARHGEF16, MRPS30, LRRC28, IARS1, DRAM2, LRRC74A, TCN2, NOX5, WNK4, PLIN3, OTUD6B, RUNX1T1, MAN2B2, FAM174A, DMXL1, ERO1B, ANO1, FHIP1B, HECTD1, SPINK5, MCOLN2, CCPG1, CHST1, KCNK1, RBM14, LRFN4, RARB, CGAS, RASA1, POLD2, GSTO2, KCNN4, NAV2, C1orf87, ZWINT, ADCY10, PYCR3, CIMAP2, LRRC34, PCDH17, LHFPL6, DYRK4, FNTA, RPL34, CFAP221, SLC35F1, BUB1, ASAP1, NUP98, NSD2, LACTB, DYDC2, MRPS9, ZFAND2A, SLC43A2, SERPINI1, C2orf69, SSPN, MAGI2, SRRM1, PUSL1, EFCAB13, UBR5, TMEM181, EXOSC3, PGBD5, TAF6L, ACCSL, MS4A15, L3MBTL2, TANC1, PPP2R3A, C1orf116, SRF, FIBP, HSD17B13, SDR42E1, PRKCB, USF1, USP24, BRDT, TEX9, DDX41, LURAP1L, OGG1, LMOD1, AJAP1, SREBF1, TRNAU1AP, RBMS3, ERN2, SLC6A12, PGAP2, CRELD2, NRBP2, ZNF420, TPCN2, VPS25, KCTD7, CPSF6, EYA1, CAPZA1, CAPS2, PROK2, RNF170, LIFR, MAD1L1, TMEM263, TMX4, TSLIG3C, SHROOM3, DIPK2A, RCOR3, TSGA10IP, DDHD1, GNAS, BSCL2, CABCOCO1, STRBP, GALNS, SLC6A1, TMEM72, ZCCHC9, FAM135B, USE1, DBF4B, MAP6, IRS1, SCYL3, MS4A13, ZDHHC4, MON2, SI, MORN3, USP31, ZNF358, YARS2, DEAF1, CASP4, ADAMTSL2, PTDSS2, COG7, HS3ST6, GNG3, BTAF1, SEMA3C, CA3, NXPE4, CACNG1, UHRF1, IL1R2, ABCA6, KDELR2, TNNT1, GRB7, MAP3K3, PNPLA8, CDC20, CAMTA1, UBAP2, MRAS, UBXN1, PARP2, RARA, FBXL16, ENKUR, RND3, ADGRB1, APBA3, SNX32, SLC12A4, DICER1, CDCA2, DHCR7, STUB1, STK17B, HAGHL, MEAK7, RAD1, RPUSD3, ZNF304, PRPF3, MARF1, ORC5, AGPAT5, DONSON, KHDRBS3, QTRT1, MTBP, MAN2A2, ZFPL1, SAR1A, HEATR6, KCTD20, PUF60, MTMR14, KIFC1, AGBL2, PTH2, PFN1, ZNF276, BRIX1, UTP6, PRKG1, PSMG3, SDF4, VWCE, NCAPH, TUBGCP2, PCOLCE, CHST8, ANKS6, JPT2, MYORG, SOX14, PTPRS, MCC, DNAH11, SCAF4, TMEM62, PDPK1, SLC27A1, CCDC158, IQGAP1, SYVN1, PIEZO1, TAMM41, TEX26, CKAP5, GPM6A, SAMD12, MEGF8, CIDEC, MRPS28, VHL, MYC, TRIM45, MGAT5, TSPAN4, RANBP3, CPEB2, POP1, CDH3, ROR1, DNAJC11, ENTREP1, FHL2, PPCS, TSC2, MAPK8IP1, LRRD1, IFNL3, MAP3K19, PLEKHN1, OXSM, KATNB1, PGP, CBFA2T2, POGLUT2, SPCS1, STXBP4, ANKLE1, SLC1A7, IGSF9B, CYLD, NAALADL1, LIG4, HMOX2, LIF, CLCN7, MYLK4, DUS1L, ZNF652, ACOT11, CNOT6L, ACAD11, TSR1, ZBTB1, ECSIT, IFT57, RNF8, CROCC, KIF18B, GPX8, DMP1, TNS2, EXOSC9, LMNTD1, TRAF6, MON1A, GRID2IP, GRAP2, SPACA1, TEC, CADM2, CSNK1G3, GLIS3, SLC6A6, TRAPPC2L, HDGFL3, RGS6, AUNIP, SLC35E1, LRRC18, USP36, COQ6, TASP1, STK32B, IPO11, RBM4, NUF2, STEAP2, TP53BP2, VTA1, KAT2A, PLIN5, WRN, BAG2, SEC16B, REEP4, GFPT1, VPS35, RGS13, ADGRG1, ANKRD53, RGS5, PNPLA6, ATXN2, DCBLD2, STARD7, TRABD2B, CYP20A1, DCP1A, RAC1, QTMAN, FN3KRP, MAPK8IP3, CENPC, CNOT6, DENND3, ST6GALNAC5, CPSF7, BANP, COX11, BRD7, SPAG17, EMC8, DEPDC1, ACP2, RAP1B, ZPBP2, RPS6KC1, NF2, MON1B, B9D1, KCTD9, MYL4, PTPRQ, CASZ1, MUL1, RPF1, CLEC11A, OCEL1, EMC9, NECTIN4, PRDM11, GALNT18, MS4A5, RNF4, A1CF, ABCC8, PRICKLE2, KDM5A, RAB15, ITPR1, FAAP24, TECRL, CHMP1A, C1QTNF4, FPGT, USP13, MAEA, ORAI3, MYOM3, DNAAF11, ATP6V1E1, KIFAP3, MRPL34, PTX4, GIN1, UBR2, FIGNL1, SLC35G1, ABCB5, PROX1, ALK, ERBB4, FAM169A, ANKRD13D, WARS2, PEX3, ARHGEF4, NTN4, TMEM38A, DAPK3, RAB3IL1, C19orf44, ELP3, IDUA, AMN1, LETM1, PARVG, TELO2, CKAP2L, RYK, EIF5A, PTPN20, ITGA7, UCHL3, PIM3, TMEM167B, HOMEZ, ITSN1, SYT1, GPI, SLC22A14, SLC35F5, MTR, ADAT2, GTSF1, PARVA, ZNF462, EYA4, ABHD13, ZC3H8, TRIML2, FGD4, CSDC2, UQCR10, TTC21B, RGS12, ZNF451, PPP1R12A, MAP2K4, TSPAN9, ARC, ZNF397, ZNF703, ADARB1, ERC2, SMIM3, TRPV4, GRIP2, TRIM23, RFK, SLC4A4, TINAGL1, GET3, N4BP3, JAKMIP1, NUPR2, ARHGEF25, KASH5, IKZF3, ELAVL2, HSPB9, NUP210L, UBE3B, TOMM70, EGFL8, CIAO1, HORMAD1, EFL1, ACSF3, MZF1, PARPBP, DNAJA3, FZD9, PAICS, DUSP16, LMTK2, NDUFAF2, EPHX1, SPSB4, KCNK2, ZNF518A, DPH6, CDH8, FBXL19, INTS5, SMC4, PPP2R2C, SPTY2D1, TF, DKK3, TSSC4, ZNF319, PRMT8, RAB3GAP2, PLD2, CYB5A, THAP2, PHACTR2, INHBA, PSMD3, ZNF649, CABYR, ZNF385A, SHISA9, LIMA1, PSKH1, SIAH2, GRIP1, ZNF106, RYR3, HMGN3, SLC15A1, TRIM8, USB1, SRP72, PECAM1, PAXBP1, EHHADH, YIF1B, EHBP1, AKAP3, ALG12, HLCS, RPAIN, PGRMC2, ZNF572, ADAMTSL4, KLHL23, DRAP1, PTPMT1, SYNRG, TM9SF2, C8orf88, TMBIM6, SLCO3A1, CMTM4, RBFOX2, SPATA6L, TICAM1, MBOAT1, SLC66A1, C12orf43, WAPL, TTYH3, GRIK3, ANKS1A, BLTP1, DAP3, HID1, IQCH, DYDC1, GATA3, CDCP1, ADAM30, TBX15, SRRT, GDF9, PTPRB, DPP6, RNF5, C16orf54, SGPP1, BCL2L13, AOAH, BEGAIN, ARK2N, TFPI2, SHLD1, STAP1, ARPC1B, MPP3, GCNT1, FNBP4, TTC23, CFDP1, XPOT, NCMAP, ENTPD7, NEDD8, CST3, DHX33, ZBTB49, MFNG, ATIC, CALB1, TMEM130, DOCK1, NR5A2, POLR3B, DMPK, CNN1, MYRIP, FRA10AC1, BAZ2A, GSTCD, VANGL1, NCEH1, PRKN, AGL, MINAR2, SAMM50, COPS2, CYSLTR2, CLPB, SMURF1, RELL2, TUBE1, NDE1, ASB13, JRK, ITPRIP, C6, RHOBTB1, CATSPERZ, TPBG, C8orf48, LIMS1, TRIM3, ATP6V0D2, RTKN, PTPRR, TEX47, SYT3, SPOP, SLC37A3, EPHA4, RNF34, DENND2B, WIF1, PRM3, CTU2, SPARCL1, F2, DYNLRB1, CSMD2, SEMA6A, JPH4, KLF2, AUH, MKNK1, SAR1B, MALRD1, CD96, MRPL49, PIK3C2G, RANBP2, CCL25, VRK1, IPPK, TDRKH, RRP1B, TRIM21, TBC1D15, SLC12A7, RAB3C, SANBR, SFMBT1, SACM1L, NAT14, SLC22A17, PRR35, ST7L, CBLB, CFAP73, CATSPER4, PLEKHG1, SOX8, SLC25A29, FIZ1, SFT2D2, ZNF865, RALGAPA2, PRPF40B, CDIPT, FAM111A, PPME1, CHMP4C, CACUL1, PDCD10, LNP1, GHITM, MRPL45, PSTPIP2, CTSF, MSRB1, LZTFL1, KCTD16, SLC5A10, LSAMP, CABP7, IFT54, LSM14A, INVS, TFAP4, SPATA45, TSEN34, RMDN1, NRF1, LCP2, SETBP1, NEDD1, OTOGL, KRT84, WRAP73, ZNF211, CNOT2, EEF2, PPP4C, NDUFS4, CFAP99, IRX4, CYP2E1, LRP2, RAB3GAP1, CRTAP, C12orf56, ARHGAP26, CHTOP, VGLL2, FNIP1, RHBDL1, ARHGAP15, MDM2, WWP1, TASOR2, PIGM, ATP8B1, THNSL1, JMJD8, TOX3, SCN1A, POP4, RABAC1, KMT5B, LSM10, AASDH, B4GALNT3, CACNB4, ELAC2, WWTR1, GNG4, SRPK1, SELENOV, COQ8A, TRPS1, DRD4, WDR93, CHERP, TNP2, SPEN, LRP8, NMRAL1, YEATS4, S100A13, ZBED4, ABL1, RAB6B, MSRB3, TSPAN8, TFB1M, INTS15, MAN1A2, ILKAP, CDC27, CUL1, GNG10, GOLIM4, MLLT1, EPS15L1, MIS18A, RIPK2, GMEB1, PIP4P2, LYZL6, ZNF683, WDR1, IPMK, NIBAN1, KCNH2, PTGR1, PPP1R15B, FAR1, POLE4, ATP6V0B, NSUN3, KLHL36, FBN1, DCLK1, APH1A, TBC1D10B, DEMA1, C16orf46, ABHD8, COX19, RNF20, CBR4, GFY, EIF4EBP2, SETD5, LYAR, NCOR2, PTPRD, FADS1, IFNAR1, CDS1, PRR12, CFAP20DC, AXIN1, IFT74, TSPAN19, ECI1, CD74, BLOC1S1, EPCIP, CX3CL1, SPSB3, KIF2A, ETV4, RTN1, GLIS2, CFAP46, SETD3, KCNJ2, MAPT, PACS1, NAA60, FBXL18, SIPA1L2, TTC17, CENPT, BTBD1, SYT16, MGAT1, MBOAT7, RFWD3, R3HDM1, ERMP1, PDGFD, OSTF1, DUSP7, TMEM89, ZNF469, CASP8AP2, E4F1, GNS, SMKR1, SLC67A2, SYT10, COX4I1, SMIM19, STXBP3, TRIP13, MIB1, NAP1L1, GNB1
